Paper: PMC9880000
Gene lists read by software from the paper's tables and supplementary files (Rummagene). Names were converted to human gene symbols, whatever the organism studied; row order is not kept.

Column: 41598_2023_27676_MOESM2_ESM.docx-0-Gene
Caption: the DE-FRGs obtained from the TCGA and GSE30784 cohorts and FRGs obtained from the GSE4**1**  Supplementary Information 2
Genes (9): ATG5, MAP1LC3A, PRDX6, BNIP3, BECN1, CISD2, CA9, DDIT4, ALOX15
